Gene lists read by software from the paper's tables and supplementary files (Rummagene). Names were converted to human gene symbols, whatever the organism studied; row order is not kept.

Genes (6): CD19, CD34, CD44, NT5E, PTPRC, THY1
Column: 13287_2016_Article_432.nxml--Surface_markers
Caption: protein expression using flow cytometry. The ADMSCs were positive for CD44, CD73, CD90, and CD**1**  Immunophenotype of culture-expanded human adipose-derived mesenchymal stem cellsCD45CD34CD11bCD19CD105CD73CD90CD44HLA-DR

Paper: PMC5134260
